Gene lists read by software from the paper's tables and supplementary files (Rummagene). Names were converted to human gene symbols, whatever the organism studied; row order is not kept.

Genes (7): IL1B, SERPINE1, CXCL8, CCL2, IL1A, FOS, IFNB1
Column: main.nxml--Target
Caption: hub targets, molecular docking was performed. The results of molecular docking were shown in **Table 2**  Molecular docking between Xuebijing injection ingredients and seven hub genesCCL2CXCL8FOSIFNB1IL1AIL1BSERPINE1

Genes (984): PPP1CA, RAB14, TUBA1B, TRIP10, ERC1, UHRF1, FAM162A, REXO1, NRTN, PABPC4, MARK2, AGTR2, PRKAR2A, CH25H, CD209, CRTC3, SLC39A3, GPX4, SPIDR, PCSK7, MDN1, LILRB4, PRKCA, IFI30, APOE, HRH1, SHD, ADGRE1, DPP4, TLE6, IL12RB1, PTGES2, CCR2, EFNA2, PI4KB, XBP1, CD274, TRIM25, NPC2, RNF126, TNFSF14, TMPRSS11A, CHEK2, SBNO2, IL10, ATP5F1D, TMEM233, HMOX1, TRIM59, NGLY1, TBKBP1, EPO, SLC25A21, ZDHHC5, CDK5RAP2, GCC2, ARID3A, PDE5A, ARL4D, CD8A, IFNAR1, LDHA, XPO1, INHBE, TP53, PKLR, NDUFS7, ALG11, INTS4, EIF2AK2, ACOD1, NR3C1, F8, ELANE, DEDD2, EIF2AK3, MAPK3, ARHGEF18, SF3A2, YIF1A, MYD88, CCL4, ZNF503, SNRNP48, UBC, ITGAL, VHL, TPCN2, NOMO3, BATF3, C1QB, FCER2, LCP2, MIF, VPS39, CYSLTR1, ALG5, SEMA6B, ACTB, FAHD1, CAMK2D, YWHAE, TRAF6, RELB, RSRP1, BIRC5, MLLT1, MOGS, LINGO3, TRAIP, BSG, BCKDK, FUT5, ACSBG2, BAK1, TMIGD2, COQ8B, CYP3A4, RHOA, ACKR1, HDGFL2, JPH4, PIK3CG, ABCB1, TMEM43, RAB7A, SIRT5, MTOR, CTRL, CCDC86, GIPC3, APC2, HNRNPA1, EXOSC2, PLEKHF2, MKNK2, TLR10, PSMB8, PEAK3, HLA-C, ELOC, IRF7, SRP72, CCND1, S1PR4, PPARG, EIF4E, AATF, AZU1, BGLAP, POLRMT, SLC6A3, SOCS1, ATP6AP1, NARS2, H1-1, AP2A2, MAPK8, NOS3, CD86, ISG20, MT-ND4L, MEFV, THBD, VWF, TMEM97, OS9, POGLUT3, IL7, CEP250, CLEC4E, TARS2, RCHY1, ATCAY, FSHR, TLR2, LCP1, SIGLEC1, TUBB3, CTSC, PET100, IFNA1, NMB, PLIN3, IRF1, LCN2, TLE3, CWC27, GNA11, ZC3H7A, USP7, SRP19, RTN4, SELP, ENO1, ATP5MG, CLEC4M, C1orf162, CEP68, FHL5, PABPC1, TAP1, CNTRL, EGFR, ATF5, EXOSC3, BRF1, PF4, FURIN, ACE2, HCN2, PCM1, EIF4H, MX1, G3BP1, CCNE1, DOT1L, COLGALT1, STK11, MRPS25, NUP98, ERBB2, CIRBP, SFTPD, UBXN6, HPN, ATF6, SIRT6, MYDGF, KHSRP, NFKBIE, FGF7, MATK, SPMAP2, AASS, PFDN5, SERPING1, NMI, SIGMAR1, IL5, XPA, GNB1, PPIC, SDCBP, TLR9, REEP6, CTSB, UBQLN1, CCL5, SHC2, MASP2, CXCL8, CATSPERD, HLA-DRB1, GHR, RCAN3, RPP38, EXOSC5, RAX2, SLC30A9, GBP2, MIB1, FASTKD5, HSP90B1, BCL2L2, ZCRB1, DIDO1, RBM41, PML, LMAN2, CCL8, SLU7, FSD1, NUP54, MRPL54, BCL2, TNFRSF8, SH2D3A, RB1, CYP2C9, SMAD4, IMP4, ATE1, MAPKAPK2, TMPRSS9, CREBBP, LRG1, PFKP, TK1, ADISSP, PLIN5, UQCR11, CHAF1A, UBE2C, F10, ACADM, CYTH4, SIL1, CRP, SAAL1, GTF2F1, CKAP5, COMT, AGT, KDM4B, PLEKHJ1, GNG5, MCL1, GZMM, PLEKHO1, SEPSECS, CDK2, MKRN2, MCRS1, C3, TGFB1, FUT3, NUDT2, DHODH, GSK3A, RPS15, KNG1, TUBGCP3, SPART, MAVS, ITGB1, AAR2, PMPCB, CCR5, AMH, MSR1, PIK3CD, TLE2, JAKMIP1, PNPLA6, IL2, TICAM1, SARS1, STAT2, BRD2, OASL, F5, COL6A1, DNAJC11, PPT1, RAB2A, OAZ1, ACER1, PALS1, CHPF, HSBP1, CAPS, SCARB1, IFIT1, TTF2, SCCPDH, CREB1, MRPS27, MCOLN1, TIMM9, IL18BP, CYP2C19, ANO6, GSK3B, HAVCR2, APBA3, CAPN2, ADAT3, FBLN5, SELENOS, IFIH1, TIMM10, JAK1, OAS2, FKBP10, ABHD17A, RAP1GDS1, MIPOL1, DCAKD, KLHL6, PRKRA, ADA, PSMC1, BCL2L1, HOOK1, CUL2, AKAP9, DDIT3, MISP, CXCL16, POLA2, CXCL2, NIN, LARP7, TIMM8B, ALKBH7, RAE1, CALHM6, SLC1A5, FGL2, MED16, ERO1B, XAB2, CASP3, TLE1, FKBP15, FEM1A, SLC46A3, MYOM2, ZNF77, TMPRSS11D, FKBP7, BID, RUNX1, SLCO1B1, MAPK1, STING1, FYCO1, TRAF3, ZBP1, MRPS2, ZNF318, TPSB2, ETFA, HMG20B, NR3C2, IFNL1, MIF4GD, FPR2, ZC3H18, QSOX2, HMGCR, CYP2D6, INS, DDX21, PLOD2, AP3B1, MMP14, UBAP2, SOCS3, BAP1, VPS11, SLC44A2, CCNA2, TIMM29, G3BP2, GBP5, EZR, MTCH1, CFD, DDX10, NPHP3, INSR, CDC34, CDK6, TLR7, CYP2A6, NUP214, DNMT1, PPIH, GOLGA7, POLR2B, IL18, KIR2DL5A, EGR1, POFUT1, USP13, SCAMP4, POGLUT2, HSPA5, RANBP3, SBNO1, SLC11A1, PLPP2, CACTIN, RNF128, PIP5K1C, RDX, CCL3, CDK4, ZYG11B, EIF2S1, NEK9, SPEN, RPS17, CD14, ZNF410, NPTX1, MYCBP2, IL13, DENND1C, SH3GL1, NFIC, CLPP, PDZD11, MEX3D, CCR3, ABCC4, STXBP2, ONECUT3, BAG3, PPBP, SERPINE1, HSPB1, C3AR1, DOHH, MRPS5, ADAM9, OR8U9, MADCAM1, RAB10, BAD, VDR, GPR108, F2, GAMT, DHX58, PDGFA, NOL10, VDAC1, TM2D3, PRTN3, UGGT2, GLA, PLAT, VMAC, GNA15, PLA2G2D, ANPEP, STOM, HS6ST2, AGPS, MKI67, PEX11G, APOB, PCSK5, C2CD4C, TTR, HYOU1, IDE, CRB3, TPSAB1, LOX, MPHOSPH10, CCR1, ALB, TFF2, IFNB1, TCF12, CALCRL, PRSS2, SMAD3, TIMM13, CD40LG, IL1B, NQO1, TBXA2R, C1orf50, RPS20, RFX2, STOML2, CHMP2B, PLD3, MFGE8, BAX, KMT2B, PHB2, SERPINC1, IL4, BZW2, HOXC6, ZBTB7A, AAK1, PMPCA, RPL36, GPT, SLC10A1, UBD, HEATR3, TERF1, GBP6, CENPF, IL1A, C5, CXCR3, UBB, GTF2F2, PSMA2, ATP6V1A, IL6R, PPIL3, NPEPPS, HS2ST1, BTF3, CHPF2, GFER, PLEKHA5, UPF1, TUBGCP2, SHCBP1, JAK2, VCP, CXCL10, TPMT, NUCB1, POLR2E, ISG15, CD79A, PTPN22, ERP44, NUP62, MAT2B, EBI3, ADAM17, OAS3, TNFRSF1B, EEF2, KPNA1, PTS, GDF15, TOR1AIP1, NUTF2, CYP2C8, TMPRSS2, CLIP4, CCHCR1, FBN1, TRMT1, NCF4, NR1I3, CCL7, ERLEC1, HRH2, FCGR2A, NMRK2, PITRM1, IMPDH2, RETN, RNF123, AKR1B1, F9, BRCA1, DCTN2, OAS1, EXOSC8, C8G, RAB18, SFTPC, RAB8A, TSLIG3A, SERPINA5, PTK2B, SLC2A4, SLC6A19, CLEC12A, LAS1L, BTK, TLE5, CLEC4G, ZNRF4, RNF19B, BAG6, CAMSAP3, THPO, HECTD1, NFKB1, CIT, C1QA, SLC25A41, KLRK1, TYSND1, BRAF, FCGR1A, TMEM259, GOLGB1, PYCARD, DCAF7, VEGFA, GRPEL1, NDUFA10, MRC1, PSMD8, FYB1, MKRN3, FBXL12, KRT8, GCC1, CAPN1, PDGFB, CELF5, KPNB1, TLR1, CAPNS1, EDEM3, PCSK6, SLC30A7, NSD2, WASHC4, FAM8A1, CASP8, IL1R2, TOR1A, SLC27A2, CLCC1, RAB1A, HLA-B, MACROH2A2, PARP1, PKD1, TUBB4A, CYB5B, STAT1, SUMO1, SNAPIN, ABCB11, TINCR, IKBKE, PDE4DIP, C1QC, DDX1, IL2RA, PCSK4, PLAUR, CAPRIN1, IGSF6, BRD4, FOXRED2, CCND3, AP3D1, REEP5, CEP350, SUN2, RSAD2, TIAM1, RNF41, MBD3L2, PCNT, CFB, GORASP1, PLPPR3, MCEMP1, DDX5, NAE1, SNAP47, NCOA5, HPSE, IFTAP, ESR1, GOLGA3, IL17RA, LONP1, DNAJC19, MAP2K2, RPS27A, CYB5R3, BACC1, EIF3M, FZR1, USP54, CSNK2A2, MICOS13, SDF2, GRIN3B, NEU1, TBK1, THTPA, CXCL1, ADRA1A, PRIM1, RIGI, PIK3C2A, PLIN4, PDCD1, BCL2A1, RBX1, NPM1, CEP135, AHSG, STAP2, LARP4B, NR1I2, CPNE3, TLR3, VKORC1, SNIP1, FGF22, EIF2AK4, TREM2, TNFSF9, RGS1, NDUFA11, CXCL9, IFITM3, RALA, CSNK2B, PRRC2B, ITGAM, EP300, CEP112, SAA1, CISD3, JSRP1, VIM, ENPEP, NUP210, ATF2, EIF4E2, RFC2, SAFB, POLR2A, FAAH, SLPI, CANX, POR, ARF6, OCIAD2, PRIM2, TRAF2, HELLS, UBAP2L, KPNA2, ADAM10, ELN, SPTA1, SLCO1B3, RRP9, SAFB2, PTPRS, SLC33A1, MBD3, NDUFAF2, PALM, THOP1, GPX1, ICAM3, MOV10, PVR, NUP58, NINL, IFITM2, TLR6, PPIG, EZH2, RYBP, CTSL, ISLR, ALDH3A2, ABCA7, IL6, VAV1, LARP1, PIAS4, PSMC6, POLA1, HGS, RAB5C, SRP54, FCER1G, STAT6, PPIA, PPIB, SGTA, NPIPB3, IFNG, NLRP3, LMNB2, RIPK1, TLR4, MEPCE, NGDN, F3, BMP6, GPR84, ADAMTS1, IL1R1, ACSL3, HLA-A, PSPN, TNF, TBCB, DDAH2, AP2M1, TXN, MIDN, ATP13A3, DAPK3, FGF2, GAPDH, MT-CO2, IFITM1, MNAT1, FBP2, ANGPT2, STC2, GAK, MFSD12, IRF3, FUT6, ERGIC1, TIMM10B, ARHGAP45, ATP8B3, AKAP8, NAT2, PHB1, MARK3, CREB3L3, CDKN1B, PRKAR2B, NUP88, MAPK14, CSF2, ANXA2, PKP2, HDAC2, MAP7D1, FBN2, IMPDH1, GOLGA2, DIRAS1, PIKFYVE, FSTL3, IL16, KISS1R, MBL2, AKAP8L, GIGYF2, MTARC1, GGH, AGTR1, APOH, GZMA, CD70, RBM28, CASP6, DNAJB1, PRKACA, SMOC1, TJP3, GRIPAP1, ACE, ARL6IP6, IL25, KLF16, CEP43, C5AR1, CCL2, FKBP1A, ATP6V1G1, EEF1A1, N4BP2L2, ELOB, PTX3, CNN2, NAT14, PTBP1, ATP1B1, PRG2, TCF3, GADD45B, FBL, GPR65, IKBKB, CXCL3, KRT19, CSNK1G2, PUSL1, GGCX, EMC1, NOMO1, UBE2I, EIF4B, GBP4, CTSK, IZUMO4, FRY, FOS, APOBEC3G, IL17A, TMPRSS4, LSM7, CAMLG, FCGR2B, MTHFR
Column: mmc1.xlsx-Table_S1-Table_S1_COVID-19_related_target_genes
Caption: Multimedia component 1

Genes (493): GM2A, CETP, ESR2, IGFBP3, GFAP, MGST1, FOSL2, EGF, IL6R, GPI, JUN, GOT2, NTRK2, NR1I3, CDKN1A, CXCL8, MAPK1, JAK1, TRPV1, ACSL1, MS4A2, XIAP, VCAM1, ADRB1, CTSD, SLC22A5, MMP2, CHRM4, SLC2A4, CAMKMT, GSTP1, PRKCA, PLA2G1B, AKR1C1, AHCYL1, ABCG2, MMP8, GUSB, NQO1, FKBP1A, TBXA2R, TH, MMP3, PTGES, CCND1, ATP1A1, MDM2, NCOA2, GSTM2, SDHA, RRM1, APC, SOAT1, PNP, AKT1, PTGS1, ITGB3, GSTA1, SELP, AAGAB, COMT, NFATC3, STAT3, LYG1, GRIN1, MAP2, PAM, APP, PROC, GRIN2C, RUNX1T1, GARS1, PTPN1, ACHE, NR3C1, SREBF1, NFE2L2, ACTB, IL4, TPO, BCL2L1, ATF2, UCP3, SLC6A4, GLRA3, LBP, ITGB2, CYP2E1, CHAT, HK1, DRD5, PHYKPL, LTF, BMP4, NPEPPS, TYRP1, SLC6A2, AHR, GPHN, TDRD7, CTNNB1, PTGER3, ADH1C, CA1, OPRD1, PCNA, PDHX, GLYATL1, F13A1, GSK3B, EGLN1, PRSS1, ACAA2, SERPINB2, EGFR, GALE, NOX5, FASN, CXCL11, CTRB1, AMD1, TAT, TRPM2, HNF4A, IRF1, PCDH12, SELE, IL1B, CASP8, PTGIS, TNFAIP6, OXLD1, MMP9, SLC6A3, CELA1, CCNB1, SERPINE1, RAC1, LTA4H, SLPI, KYNU, ENOX2, SULT1E1, FASLG, CHRM3, PGR, HTR3A, VEGFA, GNMT, AHSA1, GABRG3, IGF1R, LDHA, NFATC1, NFKB1, CFLAR, PHGDH, IKBKB, HMGCR, MAPK10, HSPB1, RASSF1, GRIA2, SLC5A5, DIO1, ALDH5A1, FABP1, OPRM1, P3H3, CYP2D6, SLC25A12, ADRA1B, HMOX1, TPI1, CYP1A2, ANXA3, DRD1, PC, CYP19A1, ADRA2B, CASP7, AGXT2, HEY1, PCK1, PLAT, AGXT, MAPK8IP2, MAPK14, ELANE, NFS1, MCL1, PTGS2, FGF2, TERF1, GLB1, GLUD1, CYP1B1, FABP5, PPARGC1A, GRIN2B, MMP12, CHEK1, ACP3, E2F1, ELK1, CPT2, ACSL4, TEP1, RHOA, MTR, IL2RA, CHI3L1, ALOX5, PPARG, CD80, ERBB2, CKM, ASNS, EIF6, FXYD2, SLC7A4, ME1, CHEK2, PFAS, BTK, GJA1, FOS, TBXAS1, ISYNA1, IKBKG, LPL, P4HA1, ALAS1, PPARD, CHRNA2, AMY2A, LCAT, PDHB, CAT, ODC1, CCNA2, GLYAT, RELA, GLIPR2, DRD2, RXRA, TYR, PCOLCE, SLC25A10, ATP2C1, NF1, SLC25A13, NR3C2, CDK4, C5AR1, AMY1A, SOD1, PDX1, BIRC5, OTC, PARP4, MOGAT2, GAD2, MAOB, LDHB, HIF1A, FCER2, ALAD, RASA1, GRIN2A, DAO, AKR1B1, SHMT2, POR, IGF2, DPP4, NFKBIA, BAD, APOA1, FOSL1, CYP3A43, CRAT, CLDN4, PRKCZ, GPT, IL13RA2, NCOA1, CDC25B, MPO, PECAM1, CD86, P4HA2, NR1I2, RB1, ADA, INS, ADH1A, CRYZL1, UCP2, GAP43, PTER, ADRA2C, CXCL10, STAT1, CDK6, BCL2, LRP1, ECE1, G6PC1, PYGL, PGA5, ADRA1D, ATP5F1B, CREB1, ME2, PRSS3, GSTA2, APOB, SREBF2, ABCC2, ICAM1, CA2, INSRR, SLC6A9, SCN10A, PPIA, TIMP1, CASP1, MAPK8, CDK2, BCAT1, RXRG, RUNX2, GCAT, GLRA2, OAT, CD36, BAX, RAF1, CALCR, GABRE, LITAF, ACACA, CYCS, HPR, IL10RA, CCND2, NPPA, ARG1, F3, PON1, CD40LG, GPT2, PYGM, CASP9, ENPP7, ALDH2, MAOA, PSME3, FTMT, IFNB1, TRPV3, EDNRA, AR, HSPA5, ALDH9A1, SP1, GLUL, ME3, THBD, PYY, KCNH2, SHMT1, NCF1, CDC25C, ABAT, MET, CHRM2, EDN1, NOS3, PRKCB, NQO2, CASP3, GLUD2, IFNG, CTSB, RBP2, CDCP1, TOP1, GOT1, TP53, SMAD1, E2F2, GATM, HNF1A, CHRM5, DPEP1, TRPC3, CSF2, CD40, CHRM1, TOP2A, EPHX1, PTPN6, IL1A, SPP1, COL7A1, MYB, ADRA2A, SCN5A, PARP1, CCL2, CDK1, ALPI, CYP3A4, AOC3, PPP3CA, SLC7A7, DNPEP, GRIA1, MMP1, CAV1, ADRA1A, AKR1C3, GCG, KDR, COL3A1, ADSS1, EEF1E1, CYP1A1, PPARA, NUF2, F7, GABRA1, NOS2, PCYT1A, ITGA2B, HAS2, PSMD3, P3H1, APAF1, GAMT, LCT, SLC36A1, HSF1, CHUK, FYN, PLAU, ENPEP, TRIM26, ARSA, CD14, ALDH1A1, PLK1, ADRB2, MYC, RHO, HSP90AB1, COL1A1, BDNF, PRKCG, SFN, CITED1, ALG5, ESR1, OPLAH, NPM1, APOD, PLA2G2E, SFTPB, ABI1, ALAS2, PIPOX, MARS1, CTH, CCKAR, SRR, ADCY2, MMP10, HK2, MUC1, DCAF5, NAGS, GSTM1, CXCL2, ERBB3, DUOX2, BCHE, ADH1B, SCD, CHDH, PKIA, SLC2A2
Column: mmc1.xlsx-Table_S2-Unnamed_3
Caption: Multimedia component 1

Genes (8): CCL2, ACE2, CXCL8, SERPINE1, FOS, IL1A, IFNB1, IL1B
Column: mmc1.xlsx-Table_S3-Table_S3_Expression_of_ACE2_and_central_hub_genes_in_three_kinds_of_CMs_infected_with_SARS-CoV-2
Caption: Multimedia component 1

Paper: PMC7899014
